Paper: PMC9652898
Gene lists read by software from the paper's tables and supplementary files (Rummagene). Names were converted to human gene symbols, whatever the organism studied; row order is not kept.

Column: 12902_2022_Article_1195.nxml--Gene_Symbol
Caption: skeletal muscle of T2DM, the gene promotors were submitted to the PROMO databases (Transfac 8.**3**)  Transcription factors of the nine hub genes predicted by the PROMO databases (Transfac 8.3)AP-2alphaAC/EBPbetaElk-1ER-alphaFOXP3GR-alphaGR-betaIRF-2Pax-5RXR-alphaSp1STAT4TFIIDTFII-IYY1
Genes (5): CALCB, GCG, GNG8, GPR84, PTGDR

Column: 12902_2022_Article_1195.nxml--GCG
Genes (12): ESR1, FOXP3, GATA1, GTF2I, HNF1A, HOXD10, HOXD9, IRF2, STAT4, TBP, XBP1, YY1

Column: 12902_2022_Article_1195.nxml--PTDGR
Genes (11): ESR1, FOXP3, GATA1, GCFC2, GTF2I, IRF2, JUN, STAT4, TBP, XBP1, YY1

Column: 12902_2022_Article_1195.nxml--GNG8
Genes (8): ESR1, FOXP3, GTF2I, IRF2, RXRA, STAT4, TBP, YY1
